Gene lists read by software from the paper's tables and supplementary files (Rummagene). Names were converted to human gene symbols, whatever the organism studied; row order is not kept.

Genes (9): BRAF ERBB3 FBXW7 ERBB2 NRAS ERBB4 EGFR ARID1A MUTYH
Column: CAM4-12-11686-s002.xlsx-Top_mutated_genes-Title_Mutational_frequencies_of_the_most_mutated_genes_and_their_specific_gene_alterations_found_in_PRH_CRC
Caption: with all the mutational data for PRH were included as a supplementary file (Table **S2**)  Table S2  Click here for additional data file

Genes (580): EXT1 FGFR3 PIERCE2 BCL11A RET TP53 TRIM26 ATRX RPL5 NF2 BCL2 MSH6 CREB1 SDHD CD79B TPM3 BCL10 MAF SS18L1 NFKBIA CRTC1 WIF1 HOXA11 KDR SDHAF2 FGF3 NDRG1 FANCG KDM5C RNF43 MNX1 PTCH1 CD79A FUS RUNX1 SMARCA4 KEAP1 PRDM16 APC FUBP1 COX6C MTOR ARID1A NSD2 GMPS CDK8 HOOK3 KCNJ5 CIC DOT1L ACKR3 ETV6 FGF19 TAL2 ELN EPS15 CDKN2C CLP1 SNX29 ASPSCR1 CIITA ZNF521 EMSY ERCC4 ALK HOXD11 SH2B3 HNRNPA2B1 MALT1 TRRAP BTK SMAD2 NONO P2RY8 LHFPL6 SOCS1 GID4 BLM BCL6 ARAF CDH11 MUC1 TCF12 LIFR FGFR4 CCN6 CRKL PDCD1LG2 ERBB4 EBF1 GOPC TFEB CREB3L2 NIN NUP98 MAFB RAF1 WRN USP6 MAML2 RAD21 PSIP1 TCL1A POU2AF1 CDC73 TLX1 BCORL1 HMGA2 PRDM1 CCND2 MYC BCL2L2 OLIG2 JUN FLI1 PDK1 SMARCE1 AKT3 CEBPA KIAA1549 RAD51 PLAG1 PRF1 LPP TRAF7 CTNNA1 CDX2 NFIB AFDN TSHR SETD2 CCNB1IP1 H3C2 ZMYM2 MLLT11 GNA11 DDX6 MYH11 DICER1 BCL9 TFRC ARHGAP26 CD74 WWTR1 ZNF703 NKX2-1 FGF6 PICALM BRCA1 TET1 SLC34A2 FGFR2 NR4A3 MTCP1 MYD88 CBL MAP3K1 NCKIPSD TFG MITF NBN KMT2D FGF10 FEV BRD3 MLF1 AXIN1 EZH2 PTPRC XPA ACSL6 PDCD1 FOXL2 ARNT HSP90AB1 ERCC1 BAP1 SBDS TFE3 SYK ZBTB16 ELL PAK3 PALB2 XPC H3-3B EXT2 KDM5A AKT1 MEN1 CAMTA1 RECQL4 GNAQ ELK4 NSD3 NTRK1 HNF1A DDX5 CYLD STAT3 CHCHD7 TNFRSF14 WDCP SSX1 GAS7 CHN1 ATF1 SPEN PAX3 KLF4 PIK3CA PIK3CG H4C9 GATA1 PAFAH1B2 CDKN2B MYB PAX8 KAT6B BCOR SRSF2 GATA3 ABL2 STAT5B CBLC OMD IGF1R AMER1 TAF15 NCOA4 CACNA1D MYCL TMPRSS2 PBRM1 SOX2 ERC1 BCL3 FOXP1 NUTM2B PML PAX7 ROS1 NOTCH1 FGFR1 MRE11 STAG2 HGF POLE COPB1 FIP1L1 CCND1 LASP1 CARS1 EZR CTCF ABI1 NTRK3 TNFRSF17 EPHA5 MLH1 FLT4 ACSL3 DAXX CANT1 ATM CYP2D6 FLT3 NUMA1 NCOA2 FANCC KAT6A DNM2 TGFBR2 ATIC IL7R PHF6 NRAS FBXW7 HERPUD1 GNA13 IDH1 BUB1B PMS1 IL21R TRIP11 RPN1 MDM2 CD274 CALR TRIM27 GOLGA5 BRD4 EPHB1 SRGAP3 HOXD13 KRAS TNFAIP3 MUTYH TCF3 STK11 CNBP JAK2 DEK FSTL3 VEGFA CDKN2A SFPQ RB1 PIK3R1 EML4 KLK2 TENT5C FH BCR LMO1 ZNF217 FOXO1 TFPT LRIG3 TERT CHIC2 PRCC DDX10 PMS2 ERCC2 FGF14 SDHB NUP214 ATP2B3 ESR1 PBX1 JAZF1 HOXC11 RAP1GDS1 CASP8 CDKN1B PDE4DIP POU5F1 FLCN LCK RARA RAC1 AURKA MAX AKAP9 CEP43 GSK3B ERCC5 NTRK2 BRAF TOP1 DDIT3 SH3GL1 AXL NFE2L2 WAS PDGFRA EIF4A2 FANCF ZNF331 PER1 SRSF3 AURKB ARID2 MEF2B IL6ST MED12 RALGDS CRTC3 CCDC6 HMGA1 CBLB EPHA3 DDR2 SPECC1 RMI2 LYL1 CTLA4 RICTOR MSI2 IL2 KMT2A PATZ1 ZRSR2 COL1A1 THRAP3 AFF1 KNL1 SUFU KMT2C TLX3 CHEK1 HIP1 KLHL6 CRLF2 IRF4 TRIM33 RPL10 MAP2K4 WT1 TAL1 GNAS TPR NCOA1 MPL LCP1 KIF5B U2AF1 IKZF1 NT5C2 PIM1 JAK3 DNMT3A CLTCL1 GRIN2A ERBB3 SRC TET2 BCL11B MLLT1 PDGFB FGF23 ALDH2 GATA2 PRRX1 CDK6 EGFR CBFB MLLT10 MLLT6 RAD51B FNBP1 BARD1 YWHAE PPP2R1A PRKAR1A CDH1 FHIT SMAD4 NF1 ARFRP1 EP300 PCM1 AKT2 SOX10 CNOT3 SET FOXO3 CNTRL MN1 RABEP1 ETV5 CCNE1 HOXC13 VEGFB IRS2 CTNNB1 PTPN11 CLTC ITK MLLT3 ATP1A1 RANBP17 CARD11 BTG1 SDHC RAD50 PCSK7 TCF7L2 CSF1R MDM4 MSH2 GPC3 H3-3A PRKDC ATR TBL1XR1 SMARCB1 REL RPL22 ERG PAX5 MYCN LGR5 STIL ABL1 FANCE MSN MRTFA BRCA2 SS18 BRIP1 POT1 PPARG HOXA13 STAT4 ETV1 FANCA PTEN PIK3R2 ERCC3 FCRL4 AFF4 CREBBP HEY1 CDK4 CHEK2 ARHGEF12 FANCL XPO1 CREB3L1 TPM4 FLT1 HSP90AA1 NSD1 NFKB2 SLC45A3 FGF4 NPM1 ADGRA2 FAS ZNF384 VHL FOXA1 BCL7A TSC1 SDC4 FANCD2 KDM6A CDK12 NUP93 LRP1B FOXO4 BIRC3 SF3B1 ETV4 MECOM ASXL1 DDB2 PHOX2B SPOP IDH2 ELF4 EWSR1 UBR5 BCL2L11 ECT2L NOTCH2 SUZ12 TTL SMO CBFA2T3 TSC2 FBXO11 CCND3 RHOH GPHN HRAS INHBA RNF213 IKBKE BMPR1A CSF3R NACA NUTM1 RPTOR MCL1 MYH9 TCEA1 VTI1A RBM15 HLF PDGFRB HOXA9 JAK1 KDSR KTN1 LMO2 AFF3 SETBP1
Column: CAM4-12-11686-s002.xlsx-All_mutations-Title_Mutational_frequencies_of_mutated_genes_found_in_PRH_CRC
Caption: with all the mutational data for PRH were included as a supplementary file (Table **S2**)  Table S2  Click here for additional data file

Genes (434): NFKBIA FLT1 WDCP MTOR EMSY MEF2B STIL SETBP1 FANCA CSF1R REL PMS2 CBL PDGFB FBXO11 CAMTA1 KIAA1549 RAD51 KTN1 EBF1 NIN IDH1 SPEN ARHGEF12 FGFR2 FGF19 NTRK2 NCKIPSD PIK3CA POU2AF1 PDGFRB SF3B1 PPARG CNTRL KDM5A EP300 CCNB1IP1 EWSR1 ERCC4 RB1 STAT5B FANCG VEGFB BCL9 RNF43 DDX6 FGF4 YWHAE CCDC6 MYC FGF14 PCSK7 HMGA1 AURKA ARFRP1 CDC73 KEAP1 MRE11 LCK CHN1 JAK3 KNL1 ELL FANCE ZNF217 RMI2 SMO TLX1 ACSL6 CCN6 GNAQ NTRK3 EXT1 NPM1 EML4 DDX5 PCM1 FGFR1 TET2 WRN ZNF703 AXIN1 CTCF FH TRAF7 RAD50 PTPN11 TCF12 SDC4 ARHGAP26 HSP90AB1 WWTR1 FGF23 FAS MCL1 EPHA5 RANBP17 LIFR NR4A3 DDR2 NUP93 GSK3B ERBB3 TPR SYK PBRM1 TFEB MYH11 TET1 SMARCB1 CDK8 SDHC CCND2 BMPR1A FANCD2 FOXP1 SUZ12 XPC IL21R PIM1 COPB1 DEK IL7R CHEK1 BCR RAF1 CIITA TRIM27 ZMYM2 LRIG3 EPHB1 PRDM1 ROS1 MDM2 NTRK1 MALT1 APC PAX3 MSI2 SMAD4 CYP2D6 FCRL4 FHIT CIC NF2 MDM4 PAX7 EZH2 NFE2L2 RAC1 CDH11 CALR PALB2 RPTOR RPL5 CSF3R LYL1 SOX10 BLM FLT4 MLF1 RUNX1 VEGFA FUBP1 NACA HMGA2 TPM4 PDK1 ZNF384 JAK2 DDX10 HERPUD1 SS18 CREB3L1 CTNNA1 AFF3 BCL10 HOOK3 RARA FLCN CTLA4 MAP2K4 FLI1 PIK3R1 MLLT1 ATIC MAML2 SETD2 ABL2 ERBB4 CANT1 SS18L1 MSH6 ECT2L PML SLC34A2 CHIC2 PIK3R2 MSH2 MYCN DOT1L TRRAP BRCA2 MITF HIP1 NSD3 CREBBP CREB1 ETV6 POT1 SH3GL1 PSIP1 IDH2 MLH1 BRAF TGFBR2 PICALM GNA13 AKAP9 GPHN AFF4 IRF4 SDHAF2 DICER1 AFF1 TSHR FANCC VTI1A BUB1B SDHD KMT2A SUFU SRSF3 TFRC CBFA2T3 JAZF1 TTL BIRC3 KIF5B CACNA1D MYH9 CLTC PRDM16 AFDN LGR5 BRCA1 ARNT TNFAIP3 IKZF1 CDK4 CRTC3 CD74 NSD2 STK11 GOLGA5 CRTC1 ALK CD274 BAP1 SDHB ARID1A FIP1L1 ALDH2 ASXL1 ETV1 MLLT10 ERCC2 MLLT3 ZNF331 ERG FNBP1 STAT3 FGFR4 TRIP11 IGF1R ATP1A1 MYD88 NT5C2 PTPRC EXT2 JAK1 FLT3 XPO1 WT1 ITK NSD1 FOXO1 TPM3 ESR1 GRIN2A EPS15 TRIM26 ATM RABEP1 CBLB NCOA2 BCL3 H3-3A ARID2 FOXA1 STAT4 NCOA1 AURKB CYLD CD79A DAXX FGF6 FANCL HNRNPA2B1 EGFR CHEK2 H3-3B ERC1 BCL7A RPL22 PDCD1 CARS1 ELK4 CDKN2A TSC2 PRKAR1A SET KLHL6 BARD1 CDKN1B TNFRSF14 TAF15 BCL2L11 SH2B3 FUS TRIM33 HSP90AA1 KRAS FGF3 RBM15 PER1 CCND3 TCF3 GOPC RPN1 BCL6 EZR KMT2C TCF7L2 MYB CLTCL1 KMT2D PDCD1LG2 AXL AKT2 BRIP1 LRP1B LHFPL6 ASPSCR1 TNFRSF17 U2AF1 USP6 ACSL3 ATF1 GNAS RALGDS NUP98 NCOA4 SRSF2 FBXW7 CCNE1 NFKB2 CARD11 LCP1 CTNNB1 XPA NFIB TOP1 FGF10 RET CEP43 PTEN ATR PRRX1 ADGRA2 CCND1 MAP3K1 PAX5 HGF GATA3 SMAD2 CNBP PDGFRA TFG MLLT6 CRKL SPECC1 MNX1 NF1 WIF1 ERCC3 CASP8 RICTOR SRGAP3 CDK6 EPHA3 IL2 LPP PBX1 ERCC5 AKT3 NOTCH2 KDR FGFR3 MAF ZNF521 NUP214 TP53 ETV5 PRCC CREB3L2 RAP1GDS1 RAD51B TSC1 BCL11A GID4 GAS7 CBFB CDX2 NUTM1 SMARCE1 POLE SBDS CLP1 PTCH1 IL6ST SNX29 GMPS MEN1
Column: CAM4-12-11686-s002.xlsx-CNA-Title_Gene_amplifications_observed_for_CRC_tumors_from_PRH
Caption: with all the mutational data for PRH were included as a supplementary file (Table **S2**)  Table S2  Click here for additional data file

Genes (12): CDX2 HNRNPA2B1 ARFRP1 SS18L1 ZNF703 RARA FLT3 FLT1 CCND2 FGF3 CDKN1B MNX1
Column: CAM4-12-11686.pdf-52-T_A_B_L_E_3_Gene_amplifications_observed_for_CRC_tumors_from_PRH_and_comparison_with_TCGA_GENIE_and_GENIE-H; CAM4-12-11686.pdf-54-A_B_L_E_3_Gene_amplifications_observed_for_CRC_tumors_from_PRH_and_comparison_with_TCGA_GENIE_and_GENIE-H

Paper: PMC10242354
